Paper: PMC11349297
Source: Rummagene, which extracts columns of genes from supplementary tables. Genes are given as human symbols even where the study used another organism, and not in the table's order.

Column: elife-96535-supp1.xlsx-Supplementary_File_1_C-Unnamed_3
Genes (124): ACE ARHGAP1 ARHGEF1 BACC1 BTLA CA14 CA6 CALCA CD300LG CD3D CD79B CD93 CDC25A CDH5 CDNF CEBPB CHAD CLEC14A COL1A1 COMMD9 CRH CRIP2 CYB5R2 DHPS DIPK2B DMP1 EIF2AK2 ENPP5 EPGN ERI1 FAP FCGR3B FGD3 FGF16 FGFBP3 FKBPL FMNL1 FRZB GADD45B GPD1 HDGFL2 HNRNPK HNRNPUL1 HS6ST2 HSPG2 IFNAR1 IGF2R IGFBP4 IGSF21 IKBKG IL1R1 IL21R IL6 IL7 ITM2A ITPR1 JAM2 KIF1C LMNB1 LMOD1 LRIG3 LRPAP1 LRRFIP1 MAP2K1 MEGF10 MYO6 NEDD9 NFKB1 NFYA NHERF2 NPHS1 OGA OMG PADI4 PBK PCDH7 PDGFB PFKFB2 PGA4 PITHD1 PLA2G2A PLCB2 PPIE PRC1 PRND PRUNE2 PTPRH PTPRK PTPRR PXN RAB3GAP1 RAB44 RALY RASSF2 REST RGMA RGMB RNASE10 ROBO4 RSPO1 S100A12 SEL1L SERPINF2 SFRP1 SMOC1 SMOC2 SNRPB2 SNX18 SOD2 SPINK8 SRPK2 SSNA1 SWAP70 TCP11 TFPI2 THAP12 THY1 TOR1AIP1 TRAF3 TRIM25 YJU2 YY1 ZBP1 ZNF830

Column: elife-96535-supp1.xlsx-Supplementary_File_1_D-Unnamed_3
Genes (157): ACP5 ACY1 ADAMTS13 ADH1B ADH4 AKR7L ALDH5A1 AMBP ANGPTL2 APOH ARHGEF12 ARSA ARSB ATP5IF1 BAG3 BANK1 BLMH CA13 CASP2 CCL3 CCL7 CD40 CD40LG CD69 CD84 CDCP1 CDH2 CDH3 CDHR2 CELSR2 CEP170 CES1 CFP CHRDL2 CLASP1 CNTN1 COMP CRKL CRTAC1 CSTB CXCL14 DAAM1 DAG1 DCTD DCXR DNAJB6 DOK2 DPP4 DUSP29 ECHS1 EDAR EGF EREG F11R F2R FHIP2A FTCD FYB1 GGT1 GIPC3 GLA GLB1 GP1BB GP5 GP6 GPNMB GSTA1 GSTA3 GUSB HSPB1 HSPB6 IGF2BP3 IGSF3 IGSF9 IL15 INHBC KHK KRT18 KRT5 LAMP1 LAMP2 LDLR LEP MAP2K6 MAVS MDH1 MEGF9 MFAP4 MGMT MINDY1 MPIG6B MVK MYBPC1 MYL3 MYOM3 MZT1 NECTIN2 NEXN NFATC1 NTRK2 PBLD PCBD1 PDLIM7 PI16 PINLYP PLXDC2 PLXNA4 PLXNB2 PNMA1 PRCP PRDX1 PRKG1 PRSS27 PTPN1 PVALB QDPR RAB27B RARRES2 RBP5 RBPMS2 RIDA SCAMP3 SCGB1A1 SCLY SCPEP1 SELE SEMA4D SHMT1 SIAE SKAP2 SMTN SNAP23 SNAP29 SORD SPINK6 SRC SSC4D SSC5D SULT2A1 SUSD1 TBC1D23 TDO2 TGFA THOP1 TMEM106A TNFRSF11A TNFRSF14 TNFSF14 TREM2 TREML1 TRIAP1 TTR TXNL1 TYRP1 VAV3 VNN1 YES1
